Paper: PMC12162856
Gene lists read by software from the paper's tables and supplementary files (Rummagene). Names were converted to human gene symbols, whatever the organism studied; row order is not kept.

Column: 41467_2025_60554_MOESM3_ESM.xlsx-Sample_Meta_Data-CAGE
Genes (5): C2, C3, C4A, C5, C6
